Gene lists read by software from the paper's tables and supplementary files (Rummagene). Names were converted to human gene symbols, whatever the organism studied; row order is not kept.

Genes (5): MAP3K10 MAP3K11 MAP3K21 MAP3K3 MAP3K9
Column: NIHMS1630261-supplement-1.pdf-1-Unnamed_16
Caption: or less than that in a naturally occurring Her2+ breast cancer cell line SK-BR-3 (**Fig. S1A**)

Paper: PMC7680376
